Gene lists read by software from the paper's tables and supplementary files (Rummagene). Names were converted to human gene symbols, whatever the organism studied; row order is not kept.

Genes (5): TGFB2, IGFBP5, SMAD3, STAT2, GAPDH
Column: mmc1.docx-0-Gene

Paper: PMC12433518
